Gene lists read by software from the paper's tables and supplementary files (Rummagene). Names were converted to human gene symbols, whatever the organism studied; row order is not kept.

Genes (32): MS4A5, ZNF722, PSMA8, IRAG2, DEFB125, CCL20, IFIT1B, FBXO47, NCAPG, AIM2, RBFOX1, CENPQ, MAPK6, EID2B, CNIH3, FANCF, ZBED8L, CDC20, CLEC4E, TAAR1, LMOD3, IZUMO3, PIK3AP1, FDXACB1, ABCA12, CTXND2, NKAPL, FAM177B, MAP4K3, OR11H1, RTKN2, ABHD3
Column: jciinsight-9-176802-s150.xlsx-Table_S18-Unnamed_3

Genes (887): CLDND1, FKBP1A, IL1B, RDH11, BCAM, KRI1, C12orf75, PPHLN1, ZNF852, MATK, EBF4, CA3, ACTL6A, GALC, PLP2, RNMT, RND1, KIAA1614, JOSD2, CCDC24, NHLRC3, STEAP2, RAB27A, DKC1, CCDC127, ZNF263, ACOT8, MTMR10, NREP, KANSL1L, SERGEF, ASS1, NECTIN3, TEK, DUSP22, ZNF551, EED, COX7A2L, FEM1A, SLC4A7, SOST, SLC12A6, ESCO1, CNP, DNHD1, HLA-DMB, IPO8, DNM1L, UBE2W, IQCE, SNPH, TMEM39A, PFDN1, KIAA0513, PSMG2, SYNGR2, MID1, ARHGEF15, PARP14, CIMIP2B, DDX52, ACR, MBOAT1, IFT52, RBCK1, ZNF71, WRN, TBL3, FBXL17, ARHGAP24, TENT4B, DCAF17, RUFY1, BAG4, PUS1, ZMYM4, FAM78B, NMB, CPEB4, NUP155, PTBP2, NCAPD2, TMEM74B, LRRC40, GNS, ABHD11, HMGN4, PTPRC, COL21A1, TBC1D5, ZNF527, GABPB2, BTN3A3, STRADA, MYLIP, SLC35B3, SIAH2, IBTK, KANK3, GPAT4, ZNF514, ZNF594, GEMIN4, CCDC43, TWF2, CPXM2, CBLL1, BRD8, MYO3A, MAP2K1, RASSF10, KDELR3, EPS15, RGS12, SEC63, KLHL28, JHY, ZBTB34, DDX23, CLPX, ATP6V0E1, HSD17B8, ARHGEF28, MEIS2, RNF144B, H2BC17, GSTCD, BMPR2, ADD1, CDK14, PSMD5, TRMT10B, ALKBH7, UROS, GFOD2, ZNF808, PNMA1, HINT3, ZNF283, SLC36A2, CTR9, SORT1, SASS6, ADAMTS12, TMEM222, PHACTR4, DNAAF9, ZBTB1, LPCAT1, DLX6, MNS1, TLCD2, CASTOR1, DIRAS1, PLSCR4, SMARCD2, FLRT2, NOL6, SNUPN, ZCCHC17, SMIM15, BZW2, SCG2, SETDB2, ATP6V0D2, INPP5B, TNFRSF1B, EFNB3, RANGAP1, ROBO2, E2F4, SNCAIP, IRAG1, LDLRAD3, ARHGAP22, MATN3, CEL, CRABP1, NR3C1, NAP1L5, ORC2, GREM2, APEX2, MMRN1, ARL16, APOL3, DLX3, RNF20, CWC27, BHLHE41, TRDMT1, SGK3, TERF2, WDR75, HINFP, ZSCAN26, GLRX2, GNB1L, VPS9D1, STK16, RPP38, MALT1, CCDC171, ACAA2, ATP13A1, ACTR5, MED27, H4C1, DRC11L, MPZ, SLC25A16, TRIM32, ZNF146, ZDHHC24, PODXL, CDIP1, TXNRD1, WDR77, LATS1, ZNF221, DXO, RECQL, ABLIM2, YAE1, NVL, IL7R, MYPOP, FBXW8, ISCA1, CCDC9B, ALG12, ZSCAN31, RAB37, ABCD4, SAP130, MTPAP, CCSER2, PDSS1, ZNF487, INTS6, NTHL1, CRYZ, NUDT21, DDX10, TAF11L4, SLC25A24, WDR44, WDR86, ATOSA, ZNF891, FAM32A, RNF141, GLRX, METTL17, HERC4, C17orf75, DNAJC4, FKBP15, FRMD3, NCOA1, TRAPPC3, NRF1, CEP192, MRGBP, RUFY4, TMEM35B, CHCHD7, GPSM3, HMOX2, TOR1AIP1, ATP13A2, CD34, TESK2, RUBCNL, BTBD19, RHOF, ROR2, VIPAS39, PTPN3, GNGT2, GLDN, ETAA1, ARHGAP4, PRDM1, TBC1D15, TTC38, ATG2A, ETV1, SLC25A19, ATIC, TTYH2, TMEM176B, PIGN, SLC25A43, ITGB3BP, COQ7, SLF1, EEIG2, EXOC3L2, STARD7, DNASE1L2, CDNF, DFFB, EEF1E1, ANXA7, SEMA4C, PSMB9, NCKAP5, COMMD7, PLAAT3, RNF217, EPDR1, SGCB, NAA38, ZNF496, CEP20, RCBTB1, MED13, MAP1LC3A, STX3, FYCO1, RETSAT, FLVCR2, SEC23B, LXN, TRPC1, NTN4, CASK, UMAD1, PBLD, AMY2B, MAP2K4, CFAP263, ZNF839, FGFBP3, PTGS1, PRDX3, H2AC7, PATZ1, THOC2, RNPC3, GGCX, SDCBP2, IL10RA, RETREG1, PRIM2, TRIM68, PRDM10, UBA7, PHF21A, FBXO9, ASB3, NRXN3, ZGRF1, RHOU, LPL, CMTM6, FANK1, HIP1R, HEXD, ZFP64, CHMP2A, U2AF2, ZFP28, PRRC2A, LSG1, PTDSS1, HEY1, OTUD3, SEMA6D, FBXO36, KLHL20, ZC3H12C, APPL1, STC2, MPP2, PPP1R21, ARL6IP6, COMMD1, RAB8B, HES6, CCDC28A, DHX32, LCN10, ZNF234, OSCAR, PEMT, SCAP, ELMOD2, PNOC, SFRP1, HOXC5, MX2, NDUFA7, MUC20, DUSP2, AMOT, IL10RB, NOL7, UBA5, ZNF34, DEGS1, SNCA, GARRE1, NR2F2, GLO1, EFNB2, HEATR3, DLG2, TRNP1, XPNPEP3, FAM151B, CSE1L, CDC26, GFPT1, SPEG, ATL1, SYNPO2, NEK3, POLR2K, EDC4, LZTFL1, GALNT15, CRACR2A, FADS2, ZNF23, RBM18, EZH2, CD58, ATP10D, VEZF1, TFPI, NTRK2, ELMO2, ZNF562, FBXL4, SLC49A3, ZNF844, TMTC3, TSPAN3, ZNF106, WIPF2, AGER, RAB2B, SLC30A9, WNT11, IMPA1, SRA1, EMC8, RBL2, RBM48, NAALAD2, GHITM, FBXO10, ZNF415, CENATAC, NOCT, ABCA8, NCBP2AS2, CAMK2G, ZNF280D, KRT18, ZNF141, TECPR2, MTFR1, CSF2RA, ZNF511, CDC42EP2, ACVR2B, OAS2, PSME3, NUDT19, PLRG1, RABGGTA, ATF7IP2, CDAN1, RAB29, SNRNP48, B4GALT5, LNPEP, RNF214, ZNF202, BMPER, MNAT1, ZFP1, TEFM, STX1B, TP53INP1, SNX6, MINDY3, G0S2, UVRAG, ZSCAN12, JAM2, CAMK2D, SPIRE1, UST, SLC7A2, NT5C, GALK2, NUDT4, THRB, KCNIP2, AGAP2, MZF1, SCAMP1, SETD2, ZC3H12A, PLEKHG1, TKFC, CASP6, ZMAT1, DIPK1C, AMMECR1, AASS, PATJ, CLMN, PDE4A, NEU1, HPS6, ZNF570, DCAF16, PREP, B4GAT1, SLC2A8, SPRING1, ERH, FBXO11, SLC25A46, CERS5, UTP23, TMEM147, EMC3, COA7, SEC61A1, IRF1, USP9Y, NIPAL2, ACVR2A, RNF152, GREM1, TRMT1L, SETMAR, DUSP11, WDR54, CFAP36, USP40, ABO, SERPINA1, EIF3J, BLTP3A, RBMS2, TMEM87B, BTBD8, CGRRF1, CHM, CYB561D2, FH, DAG1, HLA-DOA, FAM117A, C10orf105, GPRC5B, GORASP1, RGP1, ARB2A, SMARCA2, ZNF507, TMCO6, TSC1, PHLPP1, DNAAF4, MSR1, RAPGEF3, TAOK3, TSNAX, NUB1, NBEAL1, BPHL, CCDC3, FERRY3, ZBTB24, GON7, EXOC2, ZBTB5, ZWINT, ATP8B3, SMG7, MDN1, GPR180, H2BC5, UTP4, METTL13, B3GNT9, TRMT61A, FAHD2B, SHLD1, SHOX, HSDL1, IFIT3, TMEM135, LYPLAL1, TM7SF3, ZFP92, ACSS3, MT1G, KLC4, FJX1, TMEM143, PDS5B, ZNF678, SF3A3, BBIP1, FEZ1, NEMP1, ACTN2, TMEM44, ZNF671, SHISA2, BEX4, AK5, FBXO8, LCN6, POFUT1, GNAI1, NRGN, ENOX2, SPINT1, MCF2L, SULF2, RIPK3, FRMD8, CHML, SYNRG, SP110, BCO2, TEAD3, SAMD5, BDH1, GBP2, TOP3A, ZNF619, PEX11B, SLC66A1, PAICS, SLC39A8, DNMT1, RASGRP3, DYNC2LI1, EEPD1, NEK6, SPRTN, ZNF354A, INTS12, SLC25A35, ADAM33, ZNF550, NDRG3, APPBP2, SPEF2, ZC3H3, SIRT6, ADAP2, DACH1, HSPA2, FAM227A, EIF2S3, LSM10, BICRAL, ZFP30, SLC17A7, GM2A, MAPRE3, VSIG4, ANKRD36C, CD36, RALGAPB, ZNF302, OSGIN1, ITPR1, ZNF684, TNFRSF21, METTL14, CEP57L1, C9orf72, MBNL2, CCNG1, TMEM63B, NAALADL1, VPS45, ZNF568, ZNF160, BID, FAXDC2, AP1S1, CCDC68, KLHL6, LGR6, MCM8, TMEM45A, CSTF2, VWA5A, MGAT5, GRPEL1, CORO1A, SOX8, ATMIN, DENND4C, ANKRD29, S1PR1, DPYD, NKRF, XXYLT1, JRK, SART3, STUB1, NUDT5, SOAT1, CYB561, DEPTOR, SNTG2, CD163, ZFYVE19, MCU, IFT38, PLA2G4C, ZSWIM6, TPRN, RMND1, NABP1, ISG20, PPP6C, DARS2, RBM8A, NUP205, JPH1, FAM174B, USP5, PTGR3, AP5S1, POLR1B, RAP1A, PLEKHF2, ZNF267, GMNN, OTUD1, LAMTOR1, ICAM2, LDLR, FPGT, SNX2, RAB38, QSOX1, ZNF587B, MTO1, GAB2, PALS1, P4HTM, TNFRSF1A, SLC30A4, JAZF1, MOSPD1, BOLA1, SOX13, LIN7C, MED19, GUCY1B1, SEC22C, CYTH3, FOXJ2, UQCC5, PHKB, EFTUD2, USP54, DNAJC25, SRP72, STXBP6, ARID5B, USP14, B9D1, VPS37B, EIF4E3, CACNB2, ZNF606, REL, B3GALT6, OSBPL8, HYCC1, TONSL, UBE2G1, SERPINB8, SRCAP, APOD, PMM2, HBA1, LRATD1, EFCC1, MED31, SELENOF, TRMU, YME1L1, ATP1A2, NADK2, POGLUT3, KAT8, DYM, FLNC, IRF8, ACCS, LRRC8A, MBD5, TWF1, PGAP6, CEP152, ARHGAP6, QTGAL, ZYG11B, PEAR1, BLTP2, CARD8, FAM50B, TBC1D22B, AK9, USP17L10, TMEM268, RAPGEF6, SNRNP25, ADHFE1, PTPN9, PPDPF, VPS37A, BAG2, VAPA, LETM1, CTSO, STAMBP, PPP1R3D, TMEM192, CDK5RAP1, ACSL1, TSPAN13, BACE1, ZNF343, SEC31B, TRIM13, SMIM8, CUL5, GSK3A, COG5, ZNF189, VTA1, NGLY1, NAT10, HLTF, FRMD4B, TIPE1, SPRED2, EPSTI1, C2orf69, MFN2, MORC2, TCF12, MSANTD4, EOLA1, LSM5, CELF6, PROS1, CSTF1, NFXL1, PIK3C3, LRBA, BEND6, METTL23, ZNF605, INTU, BTN3A2, LPCAT4, PROM2, DMXL2, DYNC2H1, NRP2, MXD1, PFKFB2, PWP1, ABCA1, HAUS8, CFAP298
Column: jciinsight-9-176802-s150.xlsx-Table_S18-Unnamed_6

Genes (509): FGFRL1, SOX8, B4GALT4, MYO5B, TMEM100, PIK3CA, NSD2, ADTRP, P4HA1, PRDX4, KCNS1, CSMD2, TMEM97, CNMD, RARG, MAPRE2, PPFIA3, SLC25A45, FOXD1, PLEKHA7, FUT4, GALE, DENND3, COL12A1, SYNM, CSPG4, TNFRSF11B, CATSPERQ, COL8A2, BGN, AXIN2, TIPE3, SLPI, MCUB, SHMT2, FIBP, AJM1, TWSG1, TUBB2A, TIAM2, HEXIM2, RNF19B, OMD, COLGALT2, WSCD2, SCUBE3, AFF3, HSPB8, NRK, SLC9A6, LRRN4CL, TMEM237, NT5E, ANGPTL7, CLIC4, ITGA10, HRCT1, SOX9, UAP1, SLC2A1, TSPAN2, CAV1, UNC119B, COL11A1, FAM167A, P4HA2, RAB11FIP5, SCRG1, CYP27C1, CLTB, AACS, ITGA11, NKX3-2, FAM162A, S100A10, CEBPG, PDK3, DOK1, MSI2, AQP3, SLC39A13, CSNK2A3, MAP2, PLA2G4A, NGEF, RIN1, GAREM1, PDGFRL, RGCC, STEAP3, SCUBE1, VKORC1, CD55, ECRG4, SFT2D3, XYLT1, CXXC5, TRPS1, ARL17A, YOD1, GPX3, LPAR4, ECM1, SEC16B, ALG3, SCX, GADD45G, SCIN, PDE4DIP, SERPINA1, ANXA4, PLXNB3, OGN, UBIAD1, ARSK, FITM2, FOXA3, RPUSD1, ENTPD7, PXYLP1, LAG3, GFPT2, BCKDHB, C6orf120, STPG1, TTI2, REST, SAMD4A, ABTB2, EPS8L2, MELTF, CAB39, ELOVL4, C3orf52, INHBA, LSMEM1, PLOD2, SP7, SLC26A2, PLCD1, TSPAN32, ARHGEF19, CCNB1, ITIH6, CLU, REP15, DRC1, KLF4, THAP2, KLHL35, GINS3, FAM161B, CHADL, NXPH4, RITA1, ZNF385D, KLF5, COL7A1, ZNF668, S100A1, ALDOC, SMOC1, IGFN1, CHPF2, H2BC13, FZD9, PTPN3, CDK20, VLDLR, PHLDA2, COL5A2, FSCN1, ANGPTL2, TLE1, CAPS, PYCR1, KRT16, DTYMK, MIEF2, PTGES3L, MED18, MAP7D3, SPSB4, SUSD5, ADAMTS6, RYBP, CCDC88A, SLC1A4, DEPP1, NTN1, RALGPS1, TMEM45A, CRY1, APCDD1L, OAT, MISP3, SPON2, WNT9A, DHCR7, NFIX, CA11, BBS12, SH3BGRL3, SLC31A1, C14orf132, PTGIS, FURIN, NUCB2, SNORC, NANOS1, FHIP1A, C1QTNF3, TGFBI, ZNF354B, CHST3, RFX7, NUAK1, PAFAH2, LY6K, CA12, GPBP1L1, SLC44A2, TMEM131, RAB11FIP4, WNT10B, PTH1R, LOXL2, BAIAP2L1, PDPN, PLEKHA1, FOXP4, MYBL1, GARS1, CAPN6, RBP4, GFRA2, KCNMA1, DND1, TNNT3, SDK2, RTL3, TTC9, ZNF304, CRABP2, CIMAP1D, SIX4, MYORG, UCN2, H3C1, TMEM238, SPAG4, VASN, SERPINA3, RASSF7, NOTUM, AOC2, NFATC2, RTKN, AHNAK2, GLS, SLC35E4, CHEK1, LOX, PFKP, STK26, PINK1, SYBU, MUC1, FMOD, CRYAB, PRKCA, SLC1A5, SAMD1, ASCC2, SYT8, CAB39L, C2orf81, NRN1, CEP72, RRP12, ANXA2R, MMP3, ACLY, PCOLCE2, PELI1, TACO1, P3H2, HRH1, JUN, IL16, LGALS3, MFGE8, FGFBP2, HAPLN1, CARMIL1, DYNC2I2, C1QTNF2, CHPT1, LUM, FAM180A, P3H4, WFDC2, CCN2, NOS2, COL2A1, ZNF526, SMIM5, TRPV4, SDC2, CHST6, LGI4, SNX22, ENO2, KREMEN1, MIF, CAMKK1, SERAC1, EZR, COXFA4L2, SEC61G, LMX1B, ORAI3, CLN5, ERFE, SLC2A12, CAMK2A, TMIE, UGP2, MATN4, NDNF, SRD5A3, CAP2, MCOLN2, AQP1, PIGH, TAFA5, PTGER2, PHTF2, NUP133, SLC13A4, PLXNB1, GABARAPL2, TRIM47, SOX6, SERINC2, SPARC, ALS2CL, PAPSS2, CHAC1, CELSR3, MGAT2, F13A1, DBP, CRISPLD1, MICAL2, SYNE4, ENPP1, MIA, CLSTN1, KIF26B, WNK3, NKD1, SERPINE1, GP1BB, TRIM29, SLC29A1, C16orf54, CREB3L2, TEX264, WWP2, SYNPO, IBSP, DDIT4L, C1GALT1, B3GNT7, ZDHHC4, COL9A2, WNT11, CHPF, RABAC1, STK38L, ISLR, PLPP6, CA9, TOB1, DST, CRTAC1, RECQL4, EFS, VAMP3, MATN2, NOP10, TNN, PDK1, EMILIN3, SLC20A1, TNK1, TSPAN13, SERTAD4, COL9A1, RGS16, CCL28, TIMP3, MKX, DKK3, CDH23, C1QTNF8, PGM1, STC2, TP53RK, CLIC3, LOXL3, CLEC3A, GRAMD2A, CRLF1, KCNQ5, PERP, PRELP, EVC2, GDPD4, SDC4, FOXA2, SRPX2, ANGPTL6, COL9A3, PANX3, ANGPTL5, KIAA1755, SLC38A5, MATN3, THBS3, SEMA3C, CITED4, GALNT15, TIMP4, PRKCZ, KCTD5, BCAT1, FN1, ELP5, HAS1, R3HDML, ATRNL1, SCARB1, GDE1, BACH2, MT1E, COL15A1, LGALSL, IGF1R, CILP2, HSD3B7, BLOC1S4, KCNK6, C10orf105, LTBP1, COG6, ENOX1, COL10A1, LOXL4, PPP1R14C, TMEM250, ZNF16, RHOB, CADM4, BFSP1, CLTCL1, SLC6A9, MYO5C, NIM1K, SERPINA5, C2orf76, JPH1, THAP9, VWC2, MTRR, TTLL4, TMPPE, EMP3, HHIPL2, ZXDB, TACC2, KCNN4, SOX5, GARIN4, CDHR4, ARG2, MTHFD1L, PTGS2, EXTL1, PKD1, SLC9D1, ABHD14B, ACAN, ENO3, NID2, SPTY2D1, SLC16A3, GPSM2, COL11A2, SOD3, ABHD2, CDC50B, HIVEP1, TCEAL3, BMP2, SPATA6L, IL11, RAB11FIP2
Column: jciinsight-9-176802-s150.xlsx-Table_S18-Unnamed_9

Paper: PMC11343587 (part 2 of 2)
